Gene lists read by software from the paper's tables and supplementary files (Rummagene). Names were converted to human gene symbols, whatever the organism studied; row order is not kept.

Genes (32): AZI2, CCL5, CD40, CHUK, CTSS, CXCL8, CXCL9, CYLD, FADD, IFIH1, IFNB1, IL12A, IL6, IRAK1, IRF7, ISG15, JUN, MAP2K3, MAP3K1, MAVS, MX1, MYD88, NFKB1, OAS2, RIGI, STAT1, TICAM1, TLR3, TRADD, TRAF3, TRAF6, TRIM25
Column: viruses-13-01313.nxml--ISG_Name_Gene_ID

Genes (32): ATG5, CARD9, CASP10, CASP8, CD80, CTSB, CTSL, DDX3X, FOS, HSP90AA1, IFNA1, IFNAR1, IKBKB, IL15, IL18, IL1B, IRF3, IRF5, MAP2K1, MAP3K7, MAPK1, MAPK14, MAPK3, MAPK8, PIN1, PYCARD, RELA, RIPK1, SPP1, SUGT1, TBK1, TKFC
Column: viruses-13-01313.nxml--ISG_Name

Paper: PMC8310291
